Paper: PMC11759767
Source: Rummagene, which extracts columns of genes from supplementary tables. Genes are given as human symbols even where the study used another organism, and not in the table's order.

Column: biology-14-00024.nxml-Table_4-Items
Genes (14): CCND2 BAX BCL2 SMAD2 CDK4 CASP9 GAPDH CASP3 TP53 CDK1 CCNB1 AKT3 INHBA CCND1

Column: biology-14-00024.nxml-Table_5-Antibodies
Genes (7): SMAD2 INHBA GAPDH BCL2 AKT1 BAX PCNA
